Paper: PMC12343047
Source: Rummagene, which extracts columns of genes from supplementary tables. Genes are given as human symbols even where the study used another organism, and not in the table's order.

Column: btaf409_supplementary_data.pdf-1-Unnamed_0
Genes (13): MUC1, FOXP3, CD274, CD44, PTPRC, GATA3, NCAM1, CD2, CR2, CD4, CD68, TNFRSF8, CD8A

Column: btaf409_supplementary_data.pdf-2-LAG3
Genes (13): IDO1, EGFR, CD7, VSIR, GFAP, BCL2, PECAM1, CD5, CD163, CD38, FUT4, CD34, SDC1

Column: btaf409_supplementary_data.pdf-3-CDX2
Genes (5): B3GAT1, TFRC, MMP12, MMP9, CCR4
